Gene lists read by software from the paper's tables and supplementary files (Rummagene). Names were converted to human gene symbols, whatever the organism studied; row order is not kept.

Genes (7): PLEKHG2 EBF1 DDRGK1 NAV2 MESP2 XKR6 KCNQ3
Column: v1.xml-Table_4-Annotated_Gene

Paper: PMC12453173
